Gene lists read by software from the paper's tables and supplementary files (Rummagene). Names were converted to human gene symbols, whatever the organism studied; row order is not kept.

Genes (62): LCK, NUDCD3, CARD11, ITPKB, BCL10, CD40LG, DOCK8, TNFRSF4, REL, MAN2B2, NCOR2, FOXI3, NHEJ1, MAP3K14, IL7R, TFRC, CD3E, PAX1, CD3D, MALT1, PRKDC, RELB, CHUK, AK2, ICOSLG, IKZF1, RAC2, CD8A, STK4, RAG1, ADA, IL2RG, ICOS, LCP2, NFATC1, CIITA, DOCK2, AR, DCLRE1C, IRF4, CORO1A, IKBKB, COPG1, FCHO1, MSN, SASH3, POLD1, CD40, CD247, IL21R, CD3G, LAT, IL21, JAK3, IKZF2, TAP1, ZAP70, LIG4, PRIM1, PTPRC, RHOH, ITK
Column: jhi_20250003.nxml-Table_1-Genetic_defect

Genes (68): RECQL4, KMT2D, LIG1, SMARCAL1, DIAPH1, CD28, CARD11, PTCRA, STAT6, CHD7, TCN2, SP110, SGPL1, BLM, PNP, CCBE1, NSMCE3, IL6ST, STAT5B, STIM1, IL6R, ITPR3, GINS4, MYSM1, IKZF3, EPG5, EXTL3, RNF31, STAT3, SLC19A1, IKBKG, FLT3LG, MCM10, IKBKB, SLC46A1, RNF168, CRACR2A, WIPF1, MTHFD1, MCM4, GINS1, PMS2, FOXN1, AR, NFE2L2, TBX1, WAS, NBN, ERCC6L2, TTC7A, ERBIN, BCL11B, KMT2A, SPINK5, POLA1, IKZF2, ZNF341, ARPC1B, POLE2, DNMT3B, ATM, RBCK1, TGFBR1, PGM3, POLE, NFKBIA, SKIC3, ORAI1
Column: jhi_20250003.nxml-Table_2-Genetic_defect

Genes (41): UNG, TRNT1, ATP6AP1, NFKB2, FNIP1, SLC39A7, MOGS, IRF2BP2, CD79A, PI4KA, INO80, TNFSF12, IKZF1, TCF3, MSH6, POU2AF1, KARS1, TNFSF13, CTNNBL1, PAX5, BTK, CD19, PIK3CD, SH3KBP1, AICDA, CD81, SPI1, TOP2B, PIK3CG, RAC2, PTEN, IGLL1, TNFRSF13C, NFKB1, ARHGEF1, PIK3R1, TNFRSF13B, BLNK, SEC61A1, CD79B, CARD11
Column: jhi_20250003.nxml-Table_3-Genetic_defect

Genes (70): CEBPE, PLCG1, RAB27A, FAAP24, AIRE, TLR7, BACH2, RASGRP1, CBLB, CARMIL2, TET2, DOCK11, PTPN2, ARPC5, NCKAP1L, IL2RA, AP3D1, TNFRSF9, PRKCD, TPP2, UNC93B1, CTPS1, SOCS1, DEF6, IL10, AR, IL2RB, GIMAP6, NFAT5, IL10RA, TNFSF9, DPP9, TRAF3, CASP10, STX11, LYST, ERN1, SH2D1A, PRF1, UNC13D, NBEAL2, MAGT1, LRBA, NFATC2, STXBP2, CD70, IKZF1, XIAP, TGFB1, IL27RA, RHOG, JAK1, PDCD1, AP3B1, PEPD, CD274, FADD, RIPK1, CD27, LACC1, RHBDF2, FOXP3, FERMT1, CTLA4, ITCH, SH2B3, ELF4, CASP8, STAT3, SLC7A7
Column: jhi_20250003.nxml-Table_4-Genetic_defect

Genes (35): CCR2, SBDS, VPS45, CFTR, ACTB, SRP54, ITGB2, CSF2RA, CLPB, FERMT3, JAGN1, SLC35C1, DBF4, SMARCD2, GFI1, WDR1, FPR1, AR, ELANE, SRP19, LAMTOR2, CXCR2, WAS, G6PD, CTSC, CYBA, HYOU1, HAX1, CYBB, VPS13B, CSF3R, USB1, RAC2, CEBPE, G6PC3
Column: jhi_20250003.nxml-Table_5-Genetic_defect

Genes (67): IL17RC, MAP1LC3B2, RORC, CIB1, APOL1, IRF1, GTF3A, TLR4, TRAF3IP2, TICAM1, AR, STAT2, IL12RB1, IL17RA, IL23R, LY96, FCGR3A, TLR8, ZNFX1, TBK1, STAT1, TMC8, IRF7, TBX21, SPPL2A, TMC6, CXCR4, NCSTN, TLR3, IL17F, TIRAP, IRAK1, CYBB, IFIH1, MCTS1, RANBP2, IFNGR1, IRF3, IL18BP, IL12B, POLR3A, GATA2, CARD9, IRAK4, RIPK3, TYK2, IFNG, TLR7, ISG15, CLCN7, IL12RB2, OAS1, IRF9, NOS2, UNC93B1, IFNAR1, MYD88, IFNAR2, TRAF3, IRF4, MAPK8, IKBKE, RPSA, NBAS, JAK1, IRF8, DBR1
Column: jhi_20250003.nxml-Table_6-Genetic_defect

Genes (19): DNASE1L3, ADA2, RNASEH2A, USP18, CDC42, RELA, DNASE2, RNASEH2B, OAS1, IFIH1, SAMHD1, ACP5, TREX1, RNASEH2C, ARF1, ADAR, LSM11, STAT2, ATAD3A
Column: jhi_20250003.nxml-Table_7-Genetic_defect

Genes (26): CFP, CD59, CFHR1, MASP2, C1QA, C8G, SERPING1, C5, C3, C1S, CD55, C8B, C2, FCN3, CFH, C6, C8A, THBD, C7, CD46, C9, CFB, CFD, AR, C1R, CFI
Column: jhi_20250003.nxml-Table_8-Genetic_defect

Genes (39): FANCE, BRCA2, TERT, UBE2T, FANCL, AR, ERCC6L2, ERCC4, XRCC2, DCLRE1B, MAD2L2, DKC1, SAMD9L, FANCF, SAMD9, PARN, SLX4, PALB2, MECOM, BRCA1, FANCI, RAD51C, STN1, FANCD2, TINF2, RAD51, RFWD3, BRIP1, WRAP53, FANCM, FANCB, ACD, TP53, DUT, FANCC, RTEL1, SRP72, FANCA, RAD50
Column: jhi_20250003.nxml-Table_9-Genetic_defect

Paper: PMC12829761
